Source: Rummagene, which extracts columns of genes from supplementary tables. Genes are given as human symbols even where the study used another organism, and not in the table's order.

Genes (25): BCL2, BCL2L1, CCL3, CD80, CXCL10, IFNA1, IFNA10, IFNA13, IFNA14, IFNA16, IFNA17, IFNA2, IFNA21, IFNA4, IFNA5, IFNA6, IFNA7, IFNA8, IFNB1, MX1, MYC, MYD88, PTGS2, STAT1, TNF
Column: 1471-2172-8-26.nxml--Gene_Symbol
Caption: we performed real time RTPCR. Analysis of the time dependence of induction of type **1**  Comparison of gene expression changes as determined by Affymetrix GeneChip analysis and real time RTPCRIFNA1IFNA10IFNA13IFNA14IFNA16IFNA17IFNA2IFNA21IFNA4IFNA5IFNA6IFNA7IFNA8IFNB1Bcl-2BCL2L1CCL3CD80CXCL10GIP2MX1MYCMYD88PTGS2STAT1TNF

Paper: PMC2175514
